Gene lists read by software from the paper's tables and supplementary files (Rummagene). Names were converted to human gene symbols, whatever the organism studied; row order is not kept.

Genes (188): ADAT2 ADGRL1 ADGRV1 AFAP1L1 AGBL1 ALG6 AMN1 AMOTL2 ARHGEF28 ASB13 ASIC1 ATP13A5 ATP4A ATP6V0D2 ATRIP BACE1 BCHE BRCA2 C12orf43 C1orf115 CA2 CBR1 CCDC17 CCDC24 CCDC86 CCNB3 CD200R1 CD2AP CD320 CDHR1 CEP162 CFP CHRNA4 CHST13 CLCA4 CLCC1 CLDN18 CLEC1B CLUL1 COL14A1 COMMD10 CR2 CREBBP CSPG4 CYP1A1 CYP4B1 DAXX DDX54 DDX56 DELE1 DENND1A DGKQ DOC2A DPYD ECI1 ENPP1 ENPP2 ENPP3 ENTREP1 EPB41L5 F9 FAM169A FAM171A1 FAM221A FCN3 FCRL3 FHAD1 FTCD GGCX GNAO1 GRAMD1A GRID2IP GRM6 HPGDS HPS1 IFT52 IGF2R IL1RAP ITGA4 IVL KCNQ2 KDM4C KHSRP KLF17 KLHDC10 KLHL40 KPNB1 LIPE LRRC47 MAPK8 MARCO MAVS METTL6 MGAT4B MINPP1 MLX MMP28 MOG MORC2 MPEG1 MRPS11 MTERF2 MUC22 MYCBPAP MYO15A MYRF NCAPG NCKAP5 NCOA3 NEIL2 NHSL2 NLE1 NOL10 NR1I3 NUMBL NUP214 NUP62 NXPE2 OR52A5 OTOF OVCH1 OVGP1 OXER1 PACSIN3 PCYT2 PDCD5 PGC PICK1 PIP4K2A PIP5K1C PLEC PLEKHA6 PLXNB3 POM121L12 PPFIA1 PPFIBP2 PROX1 PRR14L PSAP PTPRF PTPRK QRFPR RAB18 RABL6 RASIP1 RHOT1 RNASE11 RNF112 RP1L1 RSAD2 RSPO1 SCN4A SCN9A SEMA4G SH2B3 SLAMF6 SLC38A8 SLC6A11 SLC6A9 SMG1 SPATA7 SPDL1 SPIRE2 SPRTN SSUH2 STKLD1 SV2B SYNE2 TAX1BP1 TESK1 TKFC TLR8 TMCO5A TMEM178A TPCN1 TRIP11 TRIT1 TRMO TRPM8 TSC22D4 UTP4 XIRP2 YME1L1 ZAN ZIC1 ZNF48 ZNF518B ZNF804B
Column: msad101_supplementary_data.docx-4-Symbol
Caption: CD4+ T-, CD8+ T-, and B-cell homeostasis during HIV-1 and SIV infections (fig. 1C; **supplementary fig. S1, Supplementary Material**)  Click here for additional data file

Genes (9): CHRNA4 CLDN18 CLEC1B CR2 ENPP3 ITGA4 MAVS PGC TLR8
Column: msad101_supplementary_data.docx-6-Gene
Caption: CD4+ T-, CD8+ T-, and B-cell homeostasis during HIV-1 and SIV infections (fig. 1C; **supplementary fig. S1, Supplementary Material**)  Click here for additional data file

Genes (15): ARRDC4 CCL17 CCL3 CCR2 CXCR4 HERC5 IFI6 IFIH1 IRF1 MX1 OASL PLK1 SMAD7 STAT1 TGFB1
Column: msad101_supplementary_data.docx-10-Gene
Caption: CD4+ T-, CD8+ T-, and B-cell homeostasis during HIV-1 and SIV infections (fig. 1C; **supplementary fig. S1, Supplementary Material**)  Click here for additional data file

Paper: PMC10182734
